Gene lists read by software from the paper's tables and supplementary files (Rummagene). Names were converted to human gene symbols, whatever the organism studied; row order is not kept.

Genes (10): PAWR, SLC6A15, NAV3, SYT1, METTL25, EPHA3, OSBPL8, GAPDH, ATXN7L3B, PPP1R12A
Column: elife-96216-fig3-data1.xlsx-A-Rep1; elife-96216-fig3-data1.xlsx-A-Rep2; elife-96216-fig3-data1.xlsx-A-Rep3

Genes (5): PAWR, PPP1R12A, SLC6A15, GAPDH, NAV3
Column: elife-96216-fig4-figsupp1-data1.xlsx-Sheet1-Unnamed_2

Genes (9): ETV6, PTPRO, KLRC1, EPHA3, GAPDH, KLRC2, NTF3, KLRK1, KLRC3
Column: elife-96216-fig7-data1.xlsx-H-Rep1; elife-96216-fig7-data1.xlsx-H-Rep2; elife-96216-fig7-data1.xlsx-H-Rep3

Paper: PMC11333042
